Paper: PMC12816073
Gene lists read by software from the paper's tables and supplementary files (Rummagene). Names were converted to human gene symbols, whatever the organism studied; row order is not kept.

Column: 10875_2025_1975_MOESM2_ESM.docx-4-Effect_of_Smoking_Duration_on_Immune_Markers; 10875_2025_1975_MOESM2_ESM.docx-5-Interaction_Effect_of_Duration_Sex_on_Immune_Markers; 10875_2025_1975_MOESM2_ESM.docx-6-Effect_of_Pack-Years_on_Immune_Markers; 10875_2025_1975_MOESM2_ESM.docx-7-Interaction_Effect_of_Pack-Years_Sex_on_Immune_Markers; 10875_2025_1975_MOESM2_ESM.docx-8-Effect_of_Smoking_Cessation_Time_on_Immune_Markers; and 9 more
Genes (8): IL17A, TNF, IL4, IL6, IL17C, IL18, IL13, IL10
